Paper: PMC12838436
Gene lists read by software from the paper's tables and supplementary files (Rummagene). Names were converted to human gene symbols, whatever the organism studied; row order is not kept.

Column: 13073_2025_1596_MOESM2_ESM.xlsx-Table_S2-Unnamed_5
Genes (26): PTEN, PHIP, ARHGEF9, LMNB1, KMT2A, SLC16A2, NAA15, SHANK2, ARID1A, IRF2BPL, ADNP, COL12A1, PUF60, HIVEP2, FGF14, DDX3X, SMN1, SGCA, MED13L, DMD, ANKRD11, EHMT1, CHD3, FMR1, KMT5B, NFIX
